Paper: PMC13581598 (part 9 of 15)
Gene lists read by software from the paper's tables and supplementary files (Rummagene). Names were converted to human gene symbols, whatever the organism studied; row order is not kept.

Column: 41586_2026_10877_MOESM15_ESM.xlsx-12mo_-_APM-Unnamed_22
Genes (1028): AAK1, ABCA3, ABHD18, ABHD6, ABI2, ABI3BP, ABL2, ABLIM1, ABLIM2, ABR, ACACA, ACOT7, ACSL4, ACVR1, ACYP2, ADAM19, ADAM22, ADAM23, ADAMTS19, ADARB1, ADCY2, ADCY9, ADD2, ADGRL1, ADGRL3, ADGRV1, AEBP2, AFDN, AFF3, AGAP1, AGBL4, AGPAT4, AGTPBP1, AHI1, AIG1, AK5, AKAP6, ALCAM, ALDH1A2, ALS2, AMOTL1, ANK1, ANK2, ANK3, ANKH, ANKIB1, ANKRD11, ANKRD36, ANKRD36C, ANKRD44, ANKS1A, ANKS1B, ANO10, ANO4, ANO5, AP2A2, AP3B2, APBA1, APBA2, APBB1, APBB2, APP, ARFGEF1, ARFGEF3, ARHGAP20, ARHGAP23, ARHGAP24, ARHGAP26, ARHGAP32, ARHGAP35, ARHGAP44, ARHGEF11, ARIH1, ARK2C, ARL15, ARL17B, ARMH3, ARPP21, ASIC2, ASTN1, ASTN2, ATCAY, ATP1A3, ATP1B1, ATP2A2, ATP2B1, ATP2B2, ATP6V0A1, ATP6V1A, ATP8A1, ATP8A2, ATP8B1, ATP9A, ATRN, ATRNL1, ATXN10, ATXN7L1, AUH, AUTS2, B3GALNT2, BACH2, BASP1, BBS9, BCAR3, BCL11A, BDNF, BEGAIN, BICDL1, BICRAL, BMERB1, BMPR2, BRAF, BRINP1, BSN, BTBD9, BTRC, C1orf21, C8orf34, CACNA1A, CACNA1B, CACNA1C, CACNA1D, CACNA1E, CACNA2D1, CACNA2D3, CACNB4, CADM2, CADPS, CALCRL, CALN1, CAMK1D, CAMK2B, CAMK2D, CAMK4, CAMKK2, CAMTA1, CAP2, CARS1, CATSPER2, CBFA2T2, CCDC57, CCDC6, CCDC91, CCNY, CCPG1, CCSER1, CD47, CDC14B, CDH10, CDH11, CDH12, CDH13, CDH18, CDH20, CDH8, CDK14, CDK8, CDKL5, CDRT4, CELF1, CELF2, CELF4, CELF5, CERS4, CERS6, CHCHD6, CHD5, CHRM2, CHRM3, CHSY3, CLASP1, CLASP2, CLEC16A, CLEC2L, CLIP2, CLMP, CLSTN3, CLVS1, CMIP, CNIH3, CNKSR2, CNR1, CNTN1, CNTN3, CNTN4, CNTN5, CNTNAP2, CNTNAP5, COBL, COG5, COL12A1, COL25A1, COP1, CPEB1, CPEB3, CPLANE1, CRACD, CREB5, CRMP1, CSMD1, CSMD2, CSMD3, CSPP1, CSRNP3, CSTPP1, CTIF, CTTNBP2, CUX2, CXADR, CYRIA, CYRIB, DAB1, DAPK1, DCAF10, DCC, DCLK1, DCX, DENND1A, DGKD, DGKH, DGKI, DIP2C, DIPK1A, DIXDC1, DLG1, DLG2, DLGAP1, DLGAP2, DLGAP4, DMD, DMGDH, DNAAF9, DNAH14, DNAJC6, DNM1, DNM3, DNMT3A, DOCK3, DOCK4, DOCK9, DOK5, DOK6, DOP1A, DOP1B, DPP10, DPP6, DPYD, DPYSL5, DSCAM, DSCAML1, DTNB, DYNC1H1, DYNC1I1, DYNC2I1, DYRK1A, ECPAS, EEA1, EEFSEC, EFNA5, EFR3B, EHMT1, EIF2AK3, ELAPOR1, ELAPOR2, ELAVL3, ELMO1, ELOVL6, EML1, EML6, ENOX1, ENTREP2, EPB41, EPB41L1, EPHA3, EPHA4, EPHA5, EPHA6, ERC1, ERC2, ERGIC1, ESYT2, EVI5, EVL, EXD3, EXOC4, EXOC6B, EXT1, EXT2, EYS, FAF1, FAM13B, FAM168A, FAM169A, FAM193A, FAM219A, FAM222B, FAM228B, FAR2, FARP1, FARS2, FBXL17, FBXL2, FBXL20, FBXO16, FBXW7, FCHSD2, FER, FGF12, FGF13, FGF14, FHOD3, FLNB, FLRT2, FMN1, FMN2, FMNL2, FNBP1L, FNDC3A, FOCAD, FOXK2, FRAS1, FRMD3, FRMD4A, FRMD5, FRMPD4, FRRS1L, FRY, FSD1L, FTO, GABBR2, GABRA3, GABRA4, GABRB1, GABRB2, GABRB3, GALK2, GALNT13, GALNT14, GALNT17, GALNT18, GALNT2, GAP43, GAREM1, GAS7, GBF1, GDAP1, GFOD1, GFPT1, GGT7, GIGYF2, GLCE, GLS, GMDS, GNAI1, GNAO1, GNB1, GNB5, GNG2, GNG4, GPATCH2, GPATCH8, GPC5, GPHN, GPI, GPR137C, GPR158, GRAMD1B, GRB10, GREM2, GRIA1, GRIA2, GRIA3, GRIA4, GRID1, GRIK2, GRIK4, GRIK5, GRIN2A, GRIN2B, GRIP1, GRK3, GRK4, GRK5, GRM5, GRM7, GRM8, GSE1, GSK3B, GTF2IRD1, GUCY1A2, HCN1, HDAC4, HDAC5, HDAC8, HDAC9, HECTD4, HECW1, HECW2, HERC1, HGSNAT, HHAT, HIP1, HIVEP2, HIVEP3, HK1, HLCS, HM13, HOMER1, HOOK2, HS3ST2, HS3ST4, HS6ST2, HS6ST3, HSPA12A, HTT, HUNK, IDS, IGSF21, IL1RAPL1, INPP4A, INPP5A, INPP5F, INSR, INSYN2A, INVS, IQCJ-SCHIP1, IQSEC1, ITCH, ITFG1, ITPR1, ITSN1, ITSN2, JAKMIP2, JARID2, JAZF1, JPH3, KALRN, KANSL1, KAZN, KCNB1, KCNB2, KCNC2, KCND2, KCND3, KCNH1, KCNH7, KCNIP4, KCNJ3, KCNJ6, KCNMA1, KCNQ3, KCNQ5, KCNT2, KDM4B, KDM4C, KHDRBS3, KIAA0232, KIAA1217, KIAA1549, KIAA1549L, KIAA1671, KIDINS220, KIF1B, KIF3C, KIF5C, KIFAP3, KIRREL3, KLHDC10, KLHL22, KLHL29, KLHL4, KNDC1, KSR1, KSR2, L3MBTL1, LARGE1, LARP1B, LARP4B, LCLAT1, LCOR, LDB2, LDLRAD4, LHFPL4, LIMCH1, LIMS1, LIN7A, LINC02798, LINGO1, LINGO2, LMBR1, LMBRD1, LMO7, LMTK2, LONRF2, LPGAT1, LPP, LRCH1, LRFN2, LRFN5, LRP1B, LRRC4C, LRRC7, LRRC8B, LRRFIP1, LRRN2, LRRTM4, LUZP2, MACO1, MACROD2, MAGI1, MAGI3, MAML3, MAN1A2, MAP1B, MAP2, MAP2K4, MAP3K13, MAP4K3, MAP4K4, MAP6, MAPK14, MAPK8, MAPK8IP3, MAPK9, MAPRE2, MAPT, MARCHF1, MARCHF4, MARK1, MARK4, MAST1, MBD5, MBP, MCF2L, MCF2L2, MCU, MDGA2, MED13L, MED27, MEF2A, MEF2C, MGAT4C, MGAT5, MIA2, MICAL2, MICAL3, MICU3, MINK1, MLLT3, MMP16, MNAT1, MON2, MOSMO, MPP7, MPPED2, MPRIP, MROH1, MRTFA, MRTFB, MSRA, MTCL1, MTCL2, MTMR1, MTMR7, MTUS2, MYCBP2, MYH10, MYO1D, MYO5A, MYO9A, MYRIP, MYT1L, NALF1, NAV2, NAV3, NBEA, NCAM1, NCOA2, NCOA7, NCOR2, NCS1, NDST3, NEBL, NEDD4L, NEGR1, NELL1, NELL2, NEURL1, NEXMIF, NF1, NFASC, NFAT5, NHS, NIN, NKAIN2, NLGN4X, NLGN4Y, NLK, NLN, NME7, NMNAT2, NPAS2, NPEPPS, NPTN, NRCAM, NRG1, NRG2, NRG3, NRSN1, NRXN3, NSD3, NSG2, NTN4, NTRK3, NUMB, NYAP2, OGT, OLFM2, OLFM3, OPCML, OPHN1, OSBP2, OSBPL8, OTUD7A, OXR1, PACRG, PACS1, PACSIN2, PAFAH1B1, PAK1, PAK3, PAK5, PALM2AKAP2, PAM, PATJ, PCCA, PCDH11X, PCDH11Y, PCDH9, PCED1B, PCLO, PCMTD1, PCNT, PCNX2, PCSK2, PDE1A, PDE1C, PDE4A, PDE4D, PDE7A, PDE8B, PDZRN4, PEX5L, PGAP1, PGM2L1, PHACTR1, PHACTR3, PHC2, PHIP, PI4KA, PICALM, PID1, PIGL, PITPNM2, PKD1, PKD2, PKIA, PKIB, PKNOX2, PKP4, PLCB1, PLCL1, PLCL2, PLD3, PLEKHA5, PLEKHA6, PLPPR1, PLPPR4, PLPPR5, PLXNA2, PLXNA4, POU2F2, PPARGC1A, PPFIA2, PPFIA4, PPFIBP1, PPM1E, PPM1L, PPP1R12B, PPP1R13B, PPP2R1B, PPP2R2C, PPP2R3A, PPP2R5C, PPP2R5E, PPP3CA, PPP3CB, PPP6R2, PRICKLE1, PRICKLE2, PRKAA2, PRKACB, PRKAR1B, PRKCB, PRKCE, PRKCI, PRKCZ, PRKG1, PRKN, PRMT8, PRR16, PSME4, PTBP2, PTBP3, PTK2, PTPRD, PTPRE, PTPRG, PTPRJ, PTPRN, PTPRN2, PTPRO, PTPRR, PTPRS, R3HDM1, R3HDM2, RAB11FIP3, RAB11FIP4, RAB28, RABEP1, RABGAP1L, RABGEF1, RAD9A, RAI1, RAI14, RALGAPA1, RALGPS1, RALGPS2, RALYL, RAP1GAP2, RAP1GDS1, RAPGEF1, RAPGEF2, RAPGEF5, RAPGEF6, RASA2, RASAL2, RASGEF1C, RASGRF1, RASSF8, RBFOX1, RBFOX2, RBFOX3, RBM20, RBM6, RCAN1, RCAN2, RECK, REDIC1, REEP1, RERE, RGL1, RGS12, RGS7, RGS7BP, RICTOR, RIMBP2, RIMS1, RIMS2, RIN2, RNF144A, RNF150, RNF182, RNF24, RNGTT, ROBO1, ROBO2, ROR1, RPS6KA3, RPTOR, RRAS2, RSU1, RTN3, RUNDC3B, RUNX1T1, RYR2, RYR3, SAMD12, SAMD5, SATB2, SCAI, SCAPER, SCFD2, SCMH1, SCN2A, SCN3A, SCN8A, SDK1, SEL1L3, SEMA3C, SEMA6D, SENP6, SEPTIN6, SERGEF, SESTD1, SETBP1, SEZ6, SFMBT1, SGCZ, SGK1, SGMS1, SGSM1, SH3BP5, SH3GL2, SH3GL3, SH3KBP1, SH3PXD2A, SH3RF3, SHANK2, SHC3, SHISA9, SHTN1, SIDT1, SIK2, SIMC1, SIPA1L1, SIPA1L3, SKIC3, SLC22A23, SLC23A2, SLC24A2, SLC24A3, SLC25A12, SLC25A42, SLC26A4, SLC2A13, SLC35D4, SLC35F3, SLC36A1, SLC38A9, SLC44A5, SLC4A10, SLC4A8, SLC5A4, SLC6A17, SLC8A1, SLC8A3, SLCO3A1, SLCO5A1, SLIT1, SLIT2, SMAP2, SMARCA4, SMG6, SMPD3, SMURF1, SMYD3, SNAP25, SNAP91, SNCA, SNTG1, SNX10, SNX25, SNX29, SOBP, SOCS7, SORBS2, SORCS1, SORCS2, SORCS3, SOS1, SPAG16, SPHKAP, SPIRE1, SPNS2, SPOCK1, SPPL3, SPRED2, SPTBN1, SPTBN4, SRCIN1, SRGAP2, SRGAP3, SRPK2, SRRM3, SRRM4, SSBP3, SSH2, ST18, ST6GAL2, ST7, ST8SIA5, STAC, STAU2, STK40, STMN2, STOX2, STRBP, STXBP1, STXBP5, SULF2, SUN1, SUPT3H, SUSD4, SV2B, SVOP, SYBU, SYN2, SYN3, SYNE1, SYP, SYT1, SYT14, SYT16, TACC2, TAFA1, TAFA2, TAFA5, TANC2, TARBP1, TASP1, TBC1D19, TBC1D22A, TBC1D9, TBCD, TBL1X, TCF20, TECPR2, TENM2, TENM3, TENM4, TET3, TIAM1, TIAM2, TIMP3, TLN2, TMCC1, TMEFF1, TMEFF2, TMEM108, TMEM120B, TMEM132B, TMEM163, TMEM178B, TMEM38A, TMTC1, TNKS, TNPO1, TNR, TNRC6C, TOM1L2, TOP6BL, TOX, TOX3, TP53BP1, TPK1, TRAPPC9, TRHDE, TRIM2, TRIO, TRMT11, TRMT9B, TRPC1, TRPC5, TSHZ3, TSPAN5, TSPAN7, TSPOAP1, TTC17, TTC3, TTC39C, TTC7B, TTLL11, TTLL7, TUSC3, UBE2E2, UBE2H, UBE2O, UBE3A, UBE3C, UBR3, UGGT2, ULK4, UNC13A, UNC13B, UNC79, UNC80, USP15, USP32, USP33, USP9Y, UVRAG, VEZT, VGF, VPS13C, VPS13D, VPS53, VPS8, VTI1A, VWA8, WDFY3, WDR7, WNK2, WSB1, XKR4, XKR6, XPO6, XPR1, XYLT1, YEATS2, ZBTB16, ZCCHC7, ZDHHC14, ZDHHC20, ZEB2, ZER1, ZFAND3, ZFHX2, ZFPM2, ZFYVE28, ZFYVE9, ZNF385D, ZNF586, ZNF609, ZNF804A, ZNF804B, ZNF91, ZNRF1

Column: 41586_2026_10877_MOESM15_ESM.xlsx-12mo_-_APM-Unnamed_30
Genes (434): ACTB, ACTG1, ALYREF, ANAPC11, ANP32B, ANP32E, APEX1, ARL6IP1, ARPC5, ASCL1, ASXL3, ATAD2, ATP5MC2, ATP5MG, ATP5MK, ATP5PF, ATP6V1G1, BANF1, BAX, BEST3, BRD7, BTF3, BTF3L4, BTG1, BTG2, BTG3, C11orf96, C12orf57, CBX1, CBX3, CBX5, CCND2, CCT2, CCT6A, CD24, CDCA7, CDK6, CDV3, CEMIP2, CENPF, CENPH, CENPU, CENPV, CFL1, CHCHD2, CHD7, CIRBP, CKAP2, CKB, CKS1B, CKS2, CLSTN2, COMMD6, CORO1C, COX7A2, COX7C, COX8A, COXFA4, CSRP2, DCX, DDAH2, DDX5, DEK, DIAPH3, DLL1, DLL3, DLX1, DLX2, DLX5, DNAJA1, DPYSL3, DSEL, DTYMK, DUT, DYNC1I2, DYNLL1, DYNLT1, EDF1, EEF1A1, EEF1B2, EEF1D, EEF1G, EEF2, EGFR, EGR1, EIF1B, EIF3E, EIF3F, EIF3H, EIF4A1, EIF4G2, ELAVL2, ELOB, ENC1, ENY2, ERH, ETV1, EZH2, FAU, FKBP3, FNBP1L, FSCN1, FUS, FXR1, FXYD6, GAD2, GADD45G, GALNT13, GAPDH, GAS1, GLCCI1, GNAS, GNG11, GNG5, GSTP1, GTF2A2, H1-10, H1-2, H2AX, H2AZ1, H2AZ2, H3-3A, H3-3B, H4C3, HAT1, HDAC2, HES6, HINT1, HMGB1, HMGB2, HMGB3, HMGN1, HMGN2, HNRNPA0, HNRNPA1, HNRNPA2B1, HNRNPA3, HNRNPAB, HNRNPC, HNRNPD, HNRNPDL, HNRNPH1, HNRNPH3, HNRNPK, HNRNPM, HNRNPR, HNRNPU, HP1BP3, HSBP1, HSP90AB1, IER2, IFT25, ILF2, ITGB1, ITGB8, JPT1, JUND, KDM1A, KHDRBS1, KPNA2, LGALS1, LIMA1, LRRN1, LSM2, LSM3, LSM4, LSM5, LSM7, LSM8, MACROH2A1, MAML2, MAP2, MARCKS, MARCKSL1, MDK, MEST, MOB3B, MRPL51, MRPS21, MTSS1, MYL6, NACA, NAP1L1, NASP, NDUFB11, NDUFB9, NDUFS5, NDUFS6, NEDD4L, NME1, NME2, NNAT, NONO, NOP10, NPM1, NPY, NRP1, NSA2, NUCLEOLIN, NUDCD2, NUDT1, NUSAP1, NXPH1, ODC1, OLA1, OLIG1, PABPC1, PAFAH1B3, PARP1, PBX3, PCDH15, PCDH18, PCLAF, PDCD5, PET100, PFDN2, PFDN4, PFN1, PFN2, PHB2, PIK3R1, POLR2F, PPDPF, PPIA, PPM1G, PPP1R14B, PRAG1, PRC1, PRDX1, PRKDC, PSIP1, PSMA4, PSMA7, PSMB1, PSMB2, PSMB6, PTMA, PTMS, PTTG1, RACK1, RAD21, RAN, RANBP1, RBBP4, RBIS, RBM8A, RBMX, RBP1, RBPJ, RBX1, RCN2, RNASEH2B, RND3, RPAIN, RPL10, RPL10A, RPL11, RPL12, RPL13, RPL13A, RPL14, RPL15, RPL17, RPL18, RPL18A, RPL19, RPL21, RPL22, RPL22L1, RPL23, RPL23A, RPL24, RPL26, RPL27, RPL27A, RPL28, RPL29, RPL3, RPL30, RPL31, RPL32, RPL34, RPL35, RPL35A, RPL36, RPL36A, RPL36AL, RPL37, RPL37A, RPL38, RPL39, RPL4, RPL41, RPL5, RPL6, RPL7, RPL7A, RPL8, RPL9, RPLP0, RPLP1, RPLP2, RPS10, RPS11, RPS12, RPS13, RPS14, RPS15, RPS15A, RPS16, RPS17, RPS18, RPS19, RPS2, RPS20, RPS21, RPS23, RPS24, RPS25, RPS26, RPS27, RPS27A, RPS27L, RPS28, RPS29, RPS3, RPS3A, RPS4X, RPS4Y1, RPS5, RPS6, RPS7, RPS8, RPS9, RPSA, RSL24D1, RTF1, RTN4, RTRAF, SARNP, SCAND1, SEC11A, SEC61B, SEC61G, SELENOH, SEM1, SERBP1, SERF2, SERINC5, SET, SF3B5, SF3B6, SFPQ, SGO1, SKA2, SLC25A3, SMARCA5, SMARCC1, SMARCD1, SMC2, SMC3, SMC4, SMC5, SMOC1, SNRPB, SNRPB2, SNRPD1, SNRPD2, SNRPE, SNRPF, SNRPG, SNTG1, SOX11, SOX4, SOX9, SP9, SQLE, SRI, SRP14, SRSF10, SRSF3, SRSF9, SSBP1, SSR2, STMN1, STMP1, SUB1, SUMO1, SUMO2, SUPT16H, SYNE2, TAGLN3, TCF12, TCF4, TFDP2, TMA7, TMEM258, TMPO, TMSB10, TMSB15A, TMSB4X, TOMM20, TOMM5, TOP2A, TPRKB, TPT1, TRIM13, TRIR, TUBA1A, TUBA1B, TUBB, TUBB3, TUBB4B, TXNDC17, TYMS, UBA52, UBE2C, UBE2I, UBE2S, UBE2T, UBXN1, UNC5D, UQCRH, UQCRQ, VOPP1, VRK1, WDR83OS, XRCC5, XRN2, YBX1, ZEB2, ZFAND6, ZNF428, ZNF462

Column: 41586_2026_10877_MOESM15_ESM.xlsx-12mo_-_APM-Unnamed_38
Genes (211): AFDN, AKT3, ANKUB1, ARID1B, ARX, ATP6V1G1, ATRNL1, AUTS2, BASP1, BAZ2B, BCL11A, BCL11B, BCL2L14, BEX1, BMERB1, BRINP1, BTD, BTG1, C11orf96, CALB2, CASK, CCDC88A, CCND2, CCSER1, CD24, CDH2, CEMIP2, CENPV, CEP170, CERS6, CHCHD2, CHD7, CLASP1, CLASP2, CORO2B, COX7A2, COX7C, CRACD, CRMP1, DCLK2, DCX, DDX5, DLX1, DLX2, DLX5, DNAH11, DPYSL2, DPYSL3, DSCAM, DSCAML1, DUOX1, DYNC1I2, ELAVL3, ENAH, ESR2, ETV1, FBXO11, FILIP1L, FNBP1L, FRY, GAD1, GAD2, GLCCI1, GNAS, GRIA2, GRIP1, GSE1, GTF2I, H1-10, H3-3A, H3-3B, HDAC2, HMGN2, IGF1R, IL1RAPL1, IL7, JMJD1C, JPT1, KALRN, KAT6B, KCNH7, KDM5B, KIRREL3, KITLG, KLF12, KLF7, LHFPL6, LIMA1, LRRN3, LSM7, MAP1B, MAP2, MAP4K4, MAPK8, MARCKSL1, MBD5, MEIS2, METAP1D, MLLT11, MLLT3, MPPED2, MSRA, MTSS1, MYL6, NCAM1, NEDD4L, NFIB, NNAT, NOL4, NPY, NREP, NRXN3, NUP160, NXPH1, OLA1, PBRM1, PDE3B, PDE4D, PDZRN3, PEG10, PFDN2, PHACTR4, PKIA, PLCB1, PLEKHA5, PLPPR1, PLS3, PPM1E, PPP1R14B, PTMA, PTMS, PTPRD, PTPRS, RASAL2, RBPJ, RDX, RERE, RIPOR2, RND3, ROBO1, ROBO2, RPAIN, RPL10, RPL11, RPL22, RPL24, RPL30, RPL32, RPL34, RPL35A, RPL36A, RPL37, RPL37A, RPL38, RPL39, RPL9, RPS11, RPS15A, RPS19, RPS21, RPS27, RPS27L, RPS29, RTN4, RUNX1T1, SCG3, SCGN, SHTN1, SLAIN1, SLC25A12, SMARCA4, SMARCD1, SMOC1, SNRPE, SNTG1, SOX11, SOX4, SP9, SSH2, ST18, ST8SIA5, STAG3, STMN1, STMN2, STMN4, SUB1, SUMO2, SYNE2, SYT1, TAGLN3, TCF12, TCF4, TFDP2, TIAM1, TMEM131L, TMSB10, TMSB15A, TMSB4X, TOX3, TRIM13, TTC3, TUBA1A, TUBB, TUBB3, UBE3A, VCAN, ZEB2, ZNF428, ZNF565, ZNF609, ZNF704

Column: 41586_2026_10877_MOESM15_ESM.xlsx-12mo_-_APM-Unnamed_46
Genes (82): ADAMTS6, ANKUB1, ASAP1, BCL2L14, BHLHE40, CACNB2, CDH20, CECR2, CHD9, CHST11, CHST9, CRLF3, CTNNA3, DPP6, EGFR, EIF4G3, EPN2, ESR2, FABP5, FAM13C, FGD4, FILIP1L, FOXN3, GLCCI1, GPC6, GRID2, GRIK1, IGF2BP3, KCND2, KIF26B, KIRREL3, KMT2C, LDLRAD3, LRIG1, MAMDC2, MAML2, MAP2, MEGF11, MEIS1, MSI2, MTSS1, NCAM2, NCKAP5, NEDD4L, NFE2L3, NFIA, NKAIN3, NOVA1, NPAS3, PDE4B, PDXDC1, PID1, PITPNC1, PLXNC1, RALGAPA2, RFX3, RFX4, RGS6, RYR3, SBF2, SCD5, SERINC5, SEZ6L, SH3D19, SLC24A3, SLC25A12, SLC25A26, SLC60A2, SMARCC1, SMOC1, STAG3, SUMF1, SYNE2, TNC, TRIM13, TRIM44, TTC28, UST, ZBTB20, ZEB1, ZMYND8, ZNF521

Column: 41586_2026_10877_MOESM15_ESM.xlsx-12mo_-_APM-Unnamed_54
Genes (622): ACTB, ACTG1, ADAMTS3, AGPAT5, AK6, ALKBH7, ANAPC11, ANAPC16, ANXA1, ANXA5, AP1S1, AP2S1, APOE, ARF1, ARF4, ARL1, ARL2, ARL3, ARL6IP5, ARLN, ARPC2, ARPC3, ARPC5L, ATF4, ATOX1, ATP5F1C, ATP5F1D, ATP5F1E, ATP5IF1, ATP5MC1, ATP5MC3, ATP5ME, ATP5MF, ATP5MG, ATP5MJ, ATP5MK, ATP5PD, ATP5PF, ATP5PO, ATP6V0B, ATP6V0C, ATP6V0E1, ATP6V1E1, ATP6V1F, ATP6V1G1, ATRAID, AURKAIP1, B2M, BANF1, BEX1, BEX2, BEX3, BEX4, BHLHE41, BLOC1S2, BLVRB, BNIP3, BOLA3, BRI3, BRK1, BTF3, BUD31, BZW1, C11orf58, C18orf32, C19orf53, C1QBP, CA2, CACYBP, CADPS, CALM1, CALM2, CALR, CAMK2D, CAMK2N1, CAMLG, CANX, CBX6, CCDC85B, CCPG1, CCT2, CCT3, CCT4, CCT5, CCT6A, CCT8, CD164, CD44, CD59, CD63, CDKN1A, CEBPB, CFAP298, CFAP36, CHCHD1, CHCHD10, CHMP2A, CHMP5, CHURC1, CIAO2B, CKB, CLIC1, CLTA, CLU, CNBP, CNIH1, CNN3, CNPY2, COA3, COMMD6, COPE, COPRS, COPS6, COPS8, COTL1, COX14, COX16, COX17, COX4I1, COX5B, COX6A1, COX6B1, COX6C, COX7A2, COX7A2L, COX7B, COX7C, COX8A, COXFA4, CROT, CRYAB, CSTB, CTSD, CUTA, CWC15, CYCS, CYSTM1, DAD1, DDIT3, DDIT4, DDT, DDX18, DDX21, DDX24, DGUOK, DNAJA1, DNAJB1, DNAJB11, DNAJB6, DNAJC19, DNAJC3, DRAP1, DYNLL1, DYNLRB1, DYNLT1, EDF1, EEF1A1, EEF1B2, EEF1D, EEF1E1, EID1, EIF1, EIF1B, EIF2S2, EIF4A1, EIF5, ELOB, ELOC, EMC6, EMP3, ENO1, EPHX1, ERH, ERP29, EXOSC6, F3, FAM162A, FAM50A, FAU, FEZ1, FIBP, FLNA, FTH1, FTL, GABARAP, GADD45A, GADD45GIP1, GAP43, GAPDH, GCLM, GCSH, GEM, GFAP, GHITM, GLIS3, GNG5, GPX4, GSTP1, GTF2A2, GTF2H5, GUK1, H1-0, H3-3B, HAX1, HERPUD1, HINT1, HINT2, HMGA1, HOPX, HSBP1, HSP90AA1, HSP90AB1, HSP90B1, HSPA1A, HSPA1B, HSPA4, HSPA5, HSPA8, HSPA9, HSPB1, HSPD1, HSPE1, HSPH1, IARS1, IDS, IFRD1, IGFBP5, IGFBP7, ISCU, JTB, JUN, JUND, KIF5B, KRT10, KRTCAP2, LAGE3, LAMC1, LAMP1, LAMP2, LAMTOR1, LAMTOR3, LAMTOR4, LAMTOR5, LDHB, LGALS1, LGALS3, LMO2, LRIF1, LSM10, LSM4, LTAP1, LYST, MAGOH, MANF, MAP1B, MAP1LC3B, MDM2, MED10, METTL5, MICOS10, MICOS13, MIF, MLF1, MOB4, MORF4L1, MORF4L2, MPC1, MRFAP1, MRPL13, MRPL18, MRPL20, MRPL21, MRPL40, MRPL41, MRPL51, MRPL52, MRPL57, MRPS16, MRPS23, MRPS24, MRPS26, MRPS33, MRPS6, MT-ATP6, MT-ND2, MT-ND3, MT-ND4, MT-ND4L, MT-ND5, MT1E, MT1X, MT2A, MTCH1, MTPN, MYDGF, MYL12A, MYL12B, MYL6, NACA, NAMPT, NARS1, NDUFA11, NDUFA12, NDUFA13, NDUFA2, NDUFA7, NDUFAB1, NDUFAF3, NDUFAF8, NDUFB1, NDUFB2, NDUFB3, NDUFB4, NDUFB8, NDUFC1, NDUFC2, NDUFS5, NDUFS6, NDUFS8, NDUFV2, NEDD8, NES, NFE2L2, NICOL1, NIFK, NMB, NME1, NME2, NOL7, NOP10, NPM1, NQO1, NUCLEOLIN, NUDC, NUDCD2, NUPR1, OAZ1, OCIAD1, ODC1, OST4, OSTC, PA2G4, PARK7, PCBP1, PCMT1, PDCD5, PDIA3, PDIA6, PDLIM4, PEBP1, PEPD, PFDN2, PFDN5, PFN1, PGAM1, PGK1, PHPT1, PIP4P2, PJA2, PKM, PLAAT3, POLR2J, POLR2K, POLR2L, POMP, PPIB, PPP1CB, PRDX1, PRDX3, PRDX4, PRDX5, PRDX6, PRELID1, PSAP, PSAT1, PSMA2, PSMA5, PSMA7, PSMB1, PSMB3, PSMB5, PSMC1, PSMC5, PSMD12, PSMD8, PSME2, PTGDS, PTGES3, PTP4A2, PYURF, RAB5IF, RABAC1, RAC1, RACK1, RAD23A, RAN, RANBP1, RBIS, RBM8A, RBX1, RCAN1, RER1, REXO2, RHOA, RNASEK, RNF181, RNF7, ROMO1, RPAIN, RPL10, RPL10A, RPL11, RPL12, RPL13, RPL13A, RPL14, RPL15, RPL17, RPL18, RPL18A, RPL19, RPL21, RPL22, RPL23, RPL23A, RPL24, RPL26, RPL27, RPL27A, RPL28, RPL29, RPL3, RPL30, RPL31, RPL32, RPL34, RPL35, RPL35A, RPL36, RPL36A, RPL36AL, RPL37, RPL37A, RPL38, RPL39, RPL4, RPL41, RPL5, RPL7, RPL7A, RPL8, RPL9, RPLP0, RPLP1, RPLP2, RPS10, RPS11, RPS12, RPS13, RPS14, RPS15, RPS15A, RPS16, RPS17, RPS18, RPS19, RPS19BP1, RPS2, RPS20, RPS21, RPS23, RPS24, RPS25, RPS26, RPS27, RPS27A, RPS27L, RPS28, RPS29, RPS3, RPS3A, RPS4X, RPS4Y1, RPS5, RPS6, RPS7, RPS8, RPS9, RPSA, RRM2B, RSL1D1, RSL24D1, RSRC2, RTRAF, RWDD1, S100A10, S100A16, S100A6, SAP18, SAR1B, SARAF, SAT2, SBDS, SCD, SCG2, SCOC, SEC61B, SEC61G, SEC62, SELENOH, SELENOK, SELENOM, SELENOS, SELENOW, SERF2, SERP1, SET, SF3B5, SF3B6, SHMT2, SKP1, SLC25A3, SLC25A4, SLC38A1, SLC3A2, SLC7A11, SLIRP, SMIM26, SMIM29, SMS, SNF8, SNRPB2, SNRPD1, SNRPD2, SNRPF, SNRPG, SNU13, SNX3, SOD1, SOD2, SPCS1, SPCS2, SPRY2, SPTSSA, SQSTM1, SRP14, SRP9, SRSF9, SSB, SSBP1, SSR3, SSR4, SSU72, ST13, STIP1, STRAP, TAF10, TAGLN2, TARS1, TBCA, TBCB, TCEA1, TCEAL4, TCEAL9, TCP1, TIMMDC1, TIMP1, TKT, TMA7, TMBIM6, TMED10, TMED2, TMEM14C, TMEM158, TMEM205, TMEM230, TNFRSF12A, TOMM20, TOMM5, TOMM6, TOMM7, TPI1, TPT1, TRAPPC2L, TRAPPC5, TRMT112, TUBB2A, TUBB2B, TUFM, TXN, TXNDC17, TXNL1, TXNL4A, TXNRD1, UBA52, UBB, UBC, UBE2B, UBE2D3, UBE2M, UBL5, UCHL1, UFM1, UQCC2, UQCRB, UQCRH, UQCRQ, VAPA, VDAC1, VDAC2, VEGFA, VIM, WDR45B, WDR83OS, XPOT, YBX1, YBX3, YIF1A, YWHAE, ZC3H15, ZNF706, ZNHIT1

Column: 41586_2026_10877_MOESM15_ESM.xlsx-12mo_-_APM-Unnamed_62
Genes (178): ABCA1, ADAMTS3, ADD3, ADGRB3, ADGRV1, ADRA1A, AHCYL2, ANK2, ANKS1B, APC, APOE, ARAP2, ARHGAP5, ASTN1, ATP1A2, BICD1, BMPR1B, CACHD1, CACNB2, CADM1, CAMK2D, CARMIL1, CDH4, CHRDL1, CLU, COL4A5, COLGALT2, CPEB4, CPNE4, CSGALNACT1, CTNNA2, CTNND2, DCLK1, DDAH1, DOCK1, DOCK7, DST, DTNA, EEPD1, EFNA5, EVA1C, F3, FAT3, FBXL7, FBXO32, FGD6, FGFR1, FHIT, FMN2, FNBP1, FNDC3B, FRMD5, FUT9, GABBR1, GABRB1, GABRG3, GLI3, GLIS3, GLUL, GNAQ, GPC5, GPC6, GRIN2A, HAP1, HDAC4, HS3ST3A1, IGFBP7, ITPR2, KANK1, KAZN, KCNMA1, KCTD16, KCTD8, KIF26B, KIF5C, LMO2, LRRC3B, LSAMP, LTBP1, MACF1, MAGI2, MAST4, MED12L, MEIS2, MKLN1, MLC1, MMD2, MOXD1, MSI2, MT1E, NAV1, NAV3, NEBL, NHSL1, NKAIN3, NLGN1, NOS1AP, NOTCH2, NPAS3, NRCAM, NRG3, NRXN1, NTM, OLFM2, OSBPL6, PARD3B, PDE10A, PDE3A, PELI2, PER3, PHACTR1, PIP5K1B, PITPNC1, PLEKHG1, PLPP3, PPP1R9A, PPP2R2B, PRDM16, PREX1, PREX2, PRKCA, PRKG1, PRKN, PSD3, PTPRM, QKI, RANBP3L, RBMS3, RFX3, RGS20, RGS6, RHOJ, ROCK2, RORA, RTN1, SAMD4A, SCD, SCG2, SETBP1, SFXN5, SH3RF1, SHROOM3, SIK3, SIPA1L1, SLC1A2, SLC1A3, SLC35F1, SLC4A4, SLC7A11, SLCO1C1, SMARCA2, SMURF2, SORBS1, SOX6, ST6GALNAC3, ST6GALNAC5, STXBP5L, TCF7L2, TENM2, TGFB2, TMEM131, TMEM132B, TMTC2, TNC, TNIK, TNRC6A, TRIM9, TRIO, TRPS1, VAT1L, WIF1, WWOX, ZBTB20, ZEB1, ZFHX4, ZHX2, ZHX3, ZNRF3

Column: 41586_2026_10877_MOESM15_ESM.xlsx-12mo_-_APM-Unnamed_70
Genes (209): ABCA1, ACTB, ACTG1, ADD3, ADGRV1, AHCYL1, AHCYL2, ALDH2, ALDH6A1, ALDH7A1, ALDH9A1, ANK2, APC, APOE, AQP4, ARAP2, ARGLU1, ARHGAP5, ATP1A2, ATP1B2, ATP6AP2, ATP6V1H, BBOX1, BCL6, BMPR1B, CA2, CADM1, CALM1, CALM2, CANX, CARMIL1, CBR1, CD63, CD81, CDO1, CHCHD10, CHPT1, CKB, CLDN10, CLU, CNN3, COMT, CPE, CPEB4, CRB1, CRH, CRYL1, CSGALNACT1, CSPG5, CSRP1, CST3, CTNNA2, CTNND2, CTSL, DCLK1, DDAH1, DKK3, DLC1, DNER, DOCK7, DPP10, DST, DTNA, ELP4, ENO1, EPB41L3, EZR, F3, FAM171B, FERMT2, FOS, FOXO1, FUT9, GABARAPL2, GABRA2, GALM, GCSH, GEM, GHITM, GJA1, GLIS3, GLUD1, GLUL, GPM6A, GPM6B, GPRC5B, HACD3, HADHB, HEPACAM, HEPN1, HOPX, HSD17B6, HSP90AA1, HSPA1A, HTRA1, ID2, IGFBP5, IL6ST, IQCK, ITM2B, ITM2C, ITPR2, JUN, JUNB, LAMP1, LAMP2, LDHB, LRRC3B, LSAMP, MGLL, MGST3, MLC1, MT-ATP6, MT-CO1, MT-CO2, MT-CO3, MT-CYB, MT-ND1, MT-ND2, MT-ND3, MT-ND4, MT-ND5, MT1E, MT1F, MT1M, MT1X, MT2A, MT3, NDFIP1, NDRG2, NDUFB5, NKAIN3, NPAS3, NRG3, NRXN1, NTM, NTRK2, OAT, OSBPL3, PCDH9, PDE3A, PDE7B, PEBP1, PER3, PHACTR3, PHYHIPL, PITPNC1, PLAAT3, PLD5, PLEKHO1, PLPP3, PLSCR4, PMP2, PON2, PPM1K, PPP1R9A, PPP2R2B, PRNP, PRXL2A, PSAP, PSAT1, PTGDS, PTN, RAMP1, RANBP3L, RGS20, S100B, SARAF, SASH1, SEC62, SERPINE2, SESN3, SHISA6, SLC1A2, SLC1A3, SLC25A5, SLC38A1, SLC3A2, SLC7A11, SLCO1C1, SOX2, SPARCL1, SPCS2, SPON1, SPTSSA, STAT3, STXBP5L, TGFB2, TIMP3, TJP1, TMBIM6, TMED10, TMEM47, TMT1A, TMTC2, TNRC6A, TRPS1, TTYH1, UBB, UBC, VAT1L, WIF1, WWOX, ZBTB20, ZFHX4, ZFP36L1, ZFP36L2, ZHX1, ZHX3

Column: 41586_2026_10877_MOESM15_ESM.xlsx-12mo_-_APM-Unnamed_78
Genes (283): AASS, ACSL3, ADAMTS6, ADGRL3, AGAP1, ALCAM, ANP32B, APBB2, ARHGEF7, ARL15, ASAP1, ATAD2, ATP2B1, BACH1, BARD1, BCAN, BCHE, BHLHE40, BRD7, BRINP3, BRIP1, BTG3, CACNA2D1, CADM2, CALD1, CASK, CBLB, CCDC80, CD9, CDH20, CDK14, CENPF, CENPK, CENPP, CHD7, CHST11, CHST9, CKLF, CLIP2, COL11A1, CREB5, CSMD1, CSMD2, CSMD3, CTNNA3, DBI, DDR1, DEK, DENND2A, DIAPH3, DIP2B, DISC1, DLL3, DNMT1, DOCK10, DPF3, DPP6, DSCAM, DSEL, DUT, EEF1B2, EGFR, EGR1, EIF4G3, EPN2, ERBB4, ETV1, ETV5, EYA4, EZH2, FANCI, FARP1, FILIP1L, FOS, FOXN3, FRYL, FUS, FYN, GAD1, GALNT13, GLCCI1, GNB4, GPC6, GRIA2, GRIA4, GRID2, GRIK1, H2AZ1, H2AZ2, H4C3, HAS2, HELLS, HIF1A, HIP1, HMGB1, HMGB2, HMGCS1, HNRNPA1, HNRNPA3, HNRNPAB, HNRNPD, HNRNPDL, IER2, IGF2BP3, IGFBP2, IPO7, ITPRID2, JAM3, KAT2B, KCND2, KCND3, KCNH5, KCNQ3, KLF12, KLHL4, LDLRAD3, LHFPL3, LIMA1, LRP1B, LRRTM3, LRRTM4, LUZP2, MAMDC2, MAML2, MAP2, MAP3K1, MAPK10, MARCHF3, MARCKS, MCM4, MDGA2, MEGF11, MEIS1, MEST, MMP16, MMS22L, MTAP, MTSS1, NASP, NAV2, NCALD, NCAM2, NCKAP5, NEGR1, NETO2, NLGN1, NLGN4X, NLGN4Y, NOVA1, NPAS3, NR6A1, NSD2, NTN1, NUCLEOLIN, NUSAP1, NXPH1, OLIG1, PBX3, PCDH15, PCDH17, PCLAF, PCNA, PDE4B, PDGFRA, PFN1, PHLPP1, PID1, PIEZO2, PIK3R1, PLCE1, PLEKHH2, PLXNC1, POLA1, PPIA, PPP1R14B, PRAG1, PRKDC, PTCHD4, PTMA, PTPN13, PTPRT, PTPRZ1, RAB27B, RAD51B, RALGAPA2, RANBP1, RANBP17, RBL1, RBPJ, REV3L, RFC3, RFX4, RGS6, RPL10, RPL10A, RPL12, RPL13A, RPL14, RPL18A, RPL23A, RPL26, RPL27, RPL27A, RPL29, RPL31, RPL32, RPL35, RPL36A, RPL37, RPL37A, RPL38, RPL39, RPL6, RPL7A, RPL8, RPLP0, RPLP1, RPLP2, RPS12, RPS15A, RPS16, RPS17, RPS18, RPS19, RPS2, RPS20, RPS27, RPS29, RPS5, RPS6, RPS8, RPSA, SBF2, SCD5, SCRG1, SDC3, SEMA5A, SET, SEZ6L, SH3D19, SLC24A3, SLC60A2, SMARCC1, SMC4, SMC5, SMOC1, SNRPD1, SPATA6, SREBF2, STEAP1B, STMN1, SUMF1, SUPT16H, SYT1, TAGLN3, TANC1, TANC2, TCF12, TCF4, TLK1, TMPO, TMSB15A, TNC, TOP2A, TPM4, TRIM24, TRIM44, TRIO, TTC28, TUBA1B, TUBB, TYMS, UBE2T, UGGT2, UST, WSCD1, XRCC5, YBX1, ZEB1, ZFAND6, ZFPM2, ZNF521, ZSWIM6

Column: 41586_2026_10877_MOESM15_ESM.xlsx-12mo_-_APM-Unnamed_86
Genes (790): ABCA1, ABCA8, ABCC4, ABL1, ABLIM1, ABR, ACACB, ACYP2, ADAMTS12, ADAMTS3, ADAMTSL1, ADCY2, ADGRB3, ADGRL3, ADGRV1, ADK, ADRA1A, AEBP2, AFF1, AFF3, AFG1L, AGAP1, AGBL4, AGO3, AGPAT4, AHCYL2, AHDC1, AKAP10, AKAP13, AKAP6, AKAP7, AKT3, ALK, AMOTL1, ANGPT1, ANKFN1, ANKIB1, ANKRD11, ANKRD17, ANKRD44, ANKRD6, ANKS1A, ANKS1B, ANTXR1, AOPEP, APBB2, APC, APP, ARB2A, ARHGAP26, ARHGAP31, ARHGAP32, ARHGAP35, ARHGAP5, ARHGEF12, ARHGEF28, ARL17B, ARMC2, ARMH1, ARNT2, ASAP1, ASCC1, ASTN2, ASXL1, ASXL2, ATAD2B, ATG7, ATP1A2, ATP2B2, ATP2B4, ATXN1, ATXN2, ATXN7L1, AUTS2, AVIL, AVL9, BABAM2, BAZ2B, BBS2, BBS9, BBX, BCAR3, BCAS3, BCKDHB, BCL2, BICD1, BICRAL, BMP2K, BOC, BRAF, BRINP3, BTBD9, BTRC, CACHD1, CACNA1C, CACNB2, CACNG8, CAMK2D, CAMK2G, CAMKMT, CAMTA1, CARMIL1, CBFA2T2, CBLB, CCDC30, CCDC57, CCDC7, CDC42BPA, CDC42EP4, CDH20, CDH4, CDHR3, CDK14, CDK17, CECR2, CELSR1, CENATAC, CEP112, CEP126, CERS4, CERT1, CFAP251, CFAP44, CFAP54, CFAP70, CHD2, CHD6, CHD7, CHST11, CLASP1, CLEC16A, CLIP1, CLIP2, CLYBL, CMIP, CNNM2, CNTN1, COG7, COL4A5, COL4A6, COLGALT2, CPEB1, CPEB4, CPNE4, CRADD, CRIM1, CRTC1, CSGALNACT1, CSNK1G1, CSRNP3, CSTPP1, CTBP2, CTDSPL, CTIF, CTNND2, CTXND1, CUEDC1, CUX1, CYRIA, DAB2IP, DACH1, DCAF6, DCAKD, DCDC1, DCLK1, DCLK2, DENND1A, DENND2A, DENND2B, DENND4A, DENND5A, DENND5B, DGKB, DGKG, DGKI, DGKZ, DHRSX, DIAPH2, DIP2B, DIS3L2, DLG2, DLG5, DMD, DNAAF9, DNAH14, DNAH7, DNM3, DOCK1, DOCK10, DOCK3, DOCK4, DOP1A, DSE, DST, DTNA, DYM, DYNC2H1, DYRK1A, EBF1, EFCAB6, EFCC1, EFHC1, EFR3B, EGF, EHBP1, EHMT1, EIF2B3, EIF4G3, ENOSF1, ENOX1, EPB41L2, EPB41L4A, EPN2, EPS15, ERBB4, ERC1, ESRRG, EVI5, EXOC4, EXOC6B, EXT1, FAM135A, FAM168A, FAM171A1, FAM184A, FAM193A, FAM222B, FANCC, FARS2, FAT3, FAT4, FBXL2, FBXL7, FBXO16, FER, FGFR1, FGFR2, FHIT, FIGN, FMN2, FMNL2, FNBP1, FNBP1L, FNDC3B, FNIP1, FOCAD, FOXK1, FOXP1, FREM1, FRMD5, FRMD6, FRRS1L, FSTL5, FTO, FUT9, FYN, FZD3, GABBR1, GABBR2, GABPB2, GABRB1, GABRG3, GALNT18, GALNT2, GAREM1, GARNL3, GAS7, GCNT1, GGA2, GHR, GIGYF2, GLI3, GLIS3, GMDS, GNAL, GNG12, GOLGA4, GPATCH8, GPC6, GPM6A, GPR107, GPR158, GRAMD1B, GRIA1, GRIA4, GRID2, GRIK1, GRIK4, GRIN2A, GSN, GTF2IRD1, HDAC4, HDAC8, HDAC9, HEATR5A, HECTD1, HECTD2, HECTD4, HEG1, HERC4, HIBADH, HIBCH, HIVEP3, HS2ST1, HSD17B14, IFT74, IGF1R, IMMP2L, INTU, INVS, IQCH, ITPKB, ITPR1, ITSN1, JAK1, JAKMIP2, JARID2, JAZF1, KANK1, KANSL1, KANSL1L, KAT6B, KATNAL1, KAZN, KCNH1, KCNMA1, KCNN2, KCTD16, KDM6A, KIAA0319L, KIAA0825, KIAA1217, KIAA1328, KIAA1549L, KIAA1671, KIAA1958, KIF13A, KIF13B, KIF16B, KIF1B, KIF21A, KIF26B, KIF3B, KIRREL1, KIRREL3, KLHL22, KLHL32, KREMEN1, KSR1, L3MBTL1, LAMA2, LARP1, LDB2, LDLRAD3, LDLRAD4, LGR4, LHFPL6, LIFR, LIMD1, LPP, LRBA, LRP1, LRP6, LRRC3B, LRRC8D, LSAMP, MACF1, MACROD2, MAGI1, MAGI2, MAML2, MAP2K5, MAP4K3, MAP7, MAPK10, MARCHF1, MARCHF3, MAST4, MATN2, MBD5, MCU, MEGF10, MEGF11, MEIS1, METTL15, MGAT5, MGST1, MICU1, MID1, MINK1, MKLN1, MLLT3, MMD2, MOB1B, MOK, MON2, MPDZ, MPRIP, MRTFA, MSI2, MSRA, MTA3, MTCL1, MTHFD1L, MVB12B, MYCBP2, MYO16, MYO9A, MYRIP, N4BP2L2, NALCN, NALF1, NAV2, NAV3, NCALD, NCAM2, NCK2, NCKAP1, NCKAP5, NCOA1, NCOA2, NCOR1, NEBL, NEK1, NEK11, NEO1, NF1, NFASC, NFAT5, NFATC3, NFIA, NFIB, NHSL1, NINL, NLGN1, NMNAT2, NOS1AP, NOVA1, NPAS3, NR2F1, NR3C2, NR6A1, NRCAM, NRDC, NRF1, NRG1, NRG3, NSMCE2, NT5C2, NTM, NTRK2, NUBPL, NUMB, OGDH, OPHN1, OSBPL1A, OSBPL9, PACRG, PACS1, PACSIN2, PAG1, PAK3, PALM2AKAP2, PAM, PAN3, PARD3, PARD3B, PARN, PARP8, PATJ, PAX3, PBX1, PBX3, PCCA, PCDH7, PCGF5, PCNX1, PCNX2, PCSK5, PCYT1B, PDE10A, PDE3A, PDE4B, PDE4D, PDE8A, PDLIM5, PDSS2, PDZD2, PDZRN3, PEAK1, PER3, PHACTR3, PHC3, PHF21A, PHF21B, PHIP, PIAS1, PICALM, PIEZO2, PIGN, PIGU, PIK3C2A, PIK3C3, PIP5K1A, PIP5K1B, PITPNC1, PKNOX2, PLAGL1, PLCB1, PLCB4, PLCH1, PLD5, PLEKHA5, PLEKHA6, PLEKHA7, PLEKHG1, PLEKHG4B, PLXDC2, PLXNA2, PLXNA4, PNISR, POGZ, PPM1L, PPP1R12B, PPP2R2B, PPP6R2, PPP6R3, PRAG1, PRDM16, PREX2, PRICKLE2, PRKCA, PRKCE, PRKD1, PRKG1, PRKN, PRRT2, PRTG, PRUNE2, PSD3, PTBP3, PTCH2, PTCHD4, PTK2, PTPN13, PTPRG, PTPRM, PTPRT, QTMAN, RAB28, RABGAP1, RABGAP1L, RAD51B, RALGAPA1, RALGPS1, RALGPS2, RAPGEF1, RASAL2, RASSF8, RBFOX1, RBM26, RBM6, RBMS1, REPS1, RERE, RFX2, RFX3, RFX4, RGS12, RGS6, RGS7, RHOJ, RHOT1, RIMS2, RNF115, RNF213, RNF217, RNF38, ROR1, RORA, RPRD2, RPS6KA2, RPS6KC1, RPTOR, RREB1, RSPO2, SAMD12, SAMD4A, SAMD5, SASH1, SCAF8, SCN8A, SDC2, SDK1, SDK2, SEMA4D, SEMA6A, SEMA6D, SERPINI2, SETBP1, SETD2, SETD5, SFMBT2, SFXN5, SGCD, SGIP1, SGK3, SGMS1, SGSM1, SH3BGRL2, SH3BP5, SH3D19, SH3KBP1, SH3PXD2B, SHISA9, SHLD2, SHROOM2, SHROOM3, SIK2, SIK3, SIL1, SIPA1L1, SIPA1L3, SLC10A7, SLC20A2, SLC22A23, SLC22A3, SLC24A3, SLC25A13, SLC35F1, SLC39A11, SLC44A1, SLC4A4, SLCO1C1, SLIT2, SLMAP, SLX4IP, SMAD3, SMOC1, SMYD3, SND1, SNRNP70, SNTB1, SNX9, SORBS1, SORCS2, SOS1, SOX5, SOX6, SP3, SPACA6, SPATA13, SPATS2L, SPEF2, SPIDR, SPIN1, SPTAN1, SRGAP3, SRPK2, SRSF5, SSBP2, SSBP3, ST6GALNAC3, ST6GALNAC5, ST8SIA1, STARD13, STAU2, STIM1, STK3, STK33, STK39, STOX2, STRADA, STRN3, STX8, STXBP4, STXBP5L, SUFU, SUGCT, SUPT3H, SUSD6, SVIL, SYNM, TAB2, TAF15, TANC1, TANK, TAOK1, TBC1D1, TBC1D22A, TBC1D32, TBC1D5, TBCK, TBL1X, TBL1XR1, TCF12, TCF7L1, TCF7L2, TEAD1, TENM2, TEX9, TGFB2, THADA, TIAM1, TLE4, TLN2, TMCC1, TMEM135, TMEM178B, TMEM184B, TMEM232, TMEM91, TMTC2, TNIK, TNKS, TNPO1, TNRC18, TNRC6A, TNRC6B, TNS3, TOM1L2, TOX2, TP53BP1, TPCN1, TRAK1, TRIO, TRIP12, TRPM3, TRPS1, TSC22D1, TSPAN5, TTC28, TTC8, TTLL5, UBE2E2, UBR5, ULK4, UNC5C, USP34, USP54, UST, UTY, UVRAG, VAT1L, VCAN, VEGFC, VGLL4, VPS13B, VPS54, WBP1L, WDFY3, WDPCP, WDR49, WDR59, WDR7, WIF1, WIPF2, WLS, WNK2, WWC1, WWOX, WWTR1, XKR6, YAP1, ZBTB46, ZCCHC7, ZDHHC14, ZEB1, ZFAND3, ZFPM2, ZHX2, ZIC1, ZMAT4, ZMYND8, ZNF148, ZNF248, ZNF346, ZNF407, ZNF423, ZNF462, ZNF518A, ZNF521, ZNF532, ZNF536, ZNF586, ZNF608, ZNF609, ZNF638, ZNRF3, ZSWIM6
